Paper: PMC10987241
Source: Rummagene, which extracts columns of genes from supplementary tables. Genes are given as human symbols even where the study used another organism, and not in the table's order.

Column: IJFS2024-4536475.nxml-Table_1-Brand_code_1
Genes (10): RPS28, RPS27, RPS24, RPS21, FAU, RPS26, RPS29, HTR1E, RPS25, RPS23

Column: IJFS2024-4536475.nxml-Table_4-Brand_code
Genes (15): RPS17, RPS16, RPS29, RPS21, RPS13, RPS28, RPS15, HTR1E, RPS5, RPS19, RPS27, RPS20, RPS23, PSMD1, RPS18

Column: IJFS2024-4536475.nxml-Table_5-Brand_code
Genes (16): RPS16, RPS21, RPS5, RPS20, RPS27, RPS15, RPS29, RPS18, RPS23, RPS28, HTR1E, RPS17, RPS19, RPS13, FAU, PSMD1
